Gene lists read by software from the paper's tables and supplementary files (Rummagene). Names were converted to human gene symbols, whatever the organism studied; row order is not kept.

Genes (108): APOBEC3A_B BAGE BAGE3 BAGE4 BAGE5 C1R C4B CAPN8 CD24 CDK11B CNTNAP3B COPG2 CRLF2 CT45A2 CT45A6 CT45A7 CT45A8 CT45A9 DNAH12 DOC2B DPP6 DUX1 DUX3 DUX5 ECSCR EPPK1 FCGBP FGF16 FOXO6 GAGE12B GAGE12I GAGE2B GAGE2C GAGE2D GAGE2E GAGE4 GAGE5 GAGE7 GAGE8 GALNT9 GOLGA6L10 GRK1 GTF2H2C_2 GTPBP6 HIPK2 HMCN2 HNRNPCL3 HNRNPCL4 IKZF1 INPP5D KCNJ18 KIF5C KRTAP5-4 KRTAP9-7 LILRA3 LILRA6 LYPD8 MILR1 MLXIP MUC2 MUC3A MUC5AC NBPF1 NBPF10 NBPF14 NBPF20 NBPF8 NBPF9 NPY4R2 NUDT4B ODAD4 OR4C45 OR8G1 OR8U8 OR8U9 OR9G9 PECAM1 POTEB3 PPP2R2D PRAMEF13 PRAMEF22 PRAMEF25 PRAMEF26 PRSS2 PTPRQ RAB7B RFLNB RUMY4 SAMD1 SCGB1C2 SERPINA2 SH2B2 SH3RF3 SLC25A26 SPANXC SRGAP2 SRGAP2B SRGAP2C SSX2B SVOP TAS2R45 TBC1D3E TBC1D3F TBC1D3I TBC1D3K TMEM114 TWIST2 ZNF718
Column: supp_gr.213611.116_Supplemental_Worksheet_S1.xlsx-refseq71_problem_txpts-GeneSymbol
Caption: Supplemental Material

Genes (916): AADACL4 AAMP ABCC6 ABCD1 ABCF3 ABO ACR ACTL9 ADAMTS8 ADAMTSL5 ADGRB1 ADPGK ADRA2C AFAP1L2 AGAP1 AGAP3 AGAP5 AGAP6 AGAP9 AGBL2 AGBL5 AGRN AKAP17A AKAP7 AKR1C1 ALG1L2 ALG3 ALOX12 AMH ANK2 ANKRD20A1 ANKRD36B ANKRD65 ANO7 ANO8 ANXA11 AP4M1 AP5Z1 APC2 APEH APEX1 ARAP1 ARAP3 ARFGEF3 ARHGAP33 ARHGAP40 ARHGDIA ARHGEF40 ARHGEF5 ARRDC5 ARSI ASAH2B ASCL5 ASPNAT ASXL1 ATAT1 ATG2A ATG3 ATN1 ATP13A2 ATP1A4 ATRIP ATXN2 AXIN2 AXL B3GALT4 B9D1 BAG3 BAHCC1 BAP1 BCL6 BCL6B BCL9L BCORL1 BEAN1 BHLHE22 BICRA BPTF BRCA2 BRD1 BRD3 BRD4 BRD7 BRI3 BRSK1 BRSK2 BSN C1QA C1QTNF8 C1orf159 C1orf167 CA11 CABLES2 CABP4 CACNA1A CACNA2D3 CACNG1 CACNG8 CANT1 CAPN15 CARMIL2 CASKIN1 CASZ1 CBR3 CCDC178 CCDC40 CCDC66 CCDC8 CCDC88B CCNK CD200R1L CD248 CDCA3 CDCP2 CDH16 CDHR1 CDHR3 CDHR5 CDK11A CDK4 CDKN1C CEL CELSR2 CELSR3 CENPB CENPH CEP170B CFAP74 CHD3 CHD8 CHRNA2 CHST15 CHTF18 CIC CIMAP1B CIRBP CIZ1 CKMT1B CLDN16 CLPP CLUH CNOT12 CNOT3 CNTLN CNTNAP3 COBL COG5 COL10A1 COL11A2 COL14A1 COL18A1 COL22A1 COL5A3 COL6A5 COL7A1 COQ8A CORT CPXM2 CR1 CROCC CSPG5 CSTF2T CT45A7 CT47A1 CTAGE15 CTAGE4 CUX2 CXXC4 CXorf65 CYP27B1 CYP2D6 CYS1 CYSRT1 DAAM2 DAGLB DBI DCAF1 DCHS2 DDB1 DEFB126 DENND1C DENND3 DGKZ DHRS11 DIMT1 DISP2 DISP3 DKC1 DMRTC1 DMXL1 DNAH7 DNAJC1 DOCK6 DOK7 DOT1L DPH1 DPPA4 DSC1 DSC2 DTX2 DUSP4 DUSP8 ECRG4 ECT2L EFR3B EGR3 EHBP1L1 EIF4G1 ELAVL3 ELL2 EMILIN1 EML2 EML3 ENDOG ENO2 EPHA10 EPHB6 EPN1 EPOP ERICH2 ESPN ESS2 ESYT3 ETV1 ETV7 EXOC3L1 EXTL3 FAAP20 FAHD2B FAM135A FAM171A1 FAM171A2 FAM178B FAM185A FAM241B FARSA FBH1 FBLN2 FBLN7 FBN3 FBRS FBRSL1 FBXL16 FBXL20 FBXW10B FCHSD1 FER1L6 FEZF2 FGD1 FHDC1 FHOD1 FLNB FLNC FMN2 FNBP4 FNIP1 FOLR3 FOXD1 FOXD2 FOXD4 FOXD4L3 FOXD4L4 FOXG1 FOXH1 FOXK1 FOXN4 FREM2 FRMD5 FSCN3 FSIP2 FTSJ1 FZD8 GABRB2 GAGE1 GAGE12G GAGE2A GALC GALNT10 GALNT2 GAS2L1 GATA2 GATA3 GATAD2A GDF1 GDI2 GDPD4 GHSR GINS4 GIPC1 GIT1 GLB1 GLIS2 GNAI2 GOLGA6B GOLGA6D GOLGA6L2 GOLGA6L4 GOLGA6L6 GOLGA8J GOLGA8M GOLGA8N GPANK1 GPATCH4 GPR149 GPR153 GPR27 GPR84 GPRIN2 GRAPL GRIN3B GRM1 GSTZ1 GTF3C2 GTPBP1 GTPBP6 H3C13 HBP1 HCN2 HCN3 HECA HECTD4 HERPUD1 HHATL HHIPL1 HIC1 HIC2 HOXD11 HP HRNR HSF4 HSFX1 HTR3E ICA1 ICAM5 IFNL4 IGDCC4 IGFBP7 IGHMBP2 IGSF9B IL11 IL9R ILK INSM1 IQSEC1 IQSEC2 IRAK1 ITGA10 ITGA7 ITGAL JADE2 JAG2 JAK1 JARID2 JCAD JMJD8 JMY KANK2 KATNB1 KCNAB3 KCNC3 KCNH4 KCNJ11 KCNJ12 KCNJ9 KCNQ3 KCP KCTD11 KDM2A KDM6B KIAA0753 KIF18B KIF1C KIF26A KIF7 KIR2DL3 KIR2DL4 KIR2DS4 KIRREL3 KIZ KLF16 KLF8 KLHDC10 KLHDC9 KLK9 KMT2A KMT2B KRT1 KRT73 KRT80 KRT84 KRTAP1-5 KRTAP19-6 KRTAP5-1 KSR2 LAMB1 LBX2 LFNG LIMS1 LIMS3 LMAN1L LMF1 LMTK3 LMX1B LOC728392 LONRF3 LOXHD1 LRFN2 LRRC37A LRRC4B LTBP3 LTF LYST LZTR1 LZTS2 MADCAM1 MAF MAF1 MAFG MAGEA10 MAGEA2 MAGEA3 MAGEC1 MAGED4 MAGED4B MAGEE1 MAGI2 MAMLD1 MAP1A MAP2K3 MAP3K11 MAP4K1 MAP7D1 MAP9 MAPK8IP3 MATK MBD3L5 MCM4 MCM5 MDN1 MED12 MEGF6 MEGF8 MEPCE MEX3A MEX3C MIB2 MICA MICAL3 MICALL2 MKRN3 MLLT6 MLXIPL MMP23B MMP9 MN1 MNT MNX1 MRGPRX1 MROH8 MS4A14 MTBP MTCH1 MTCL1 MTSS2 MUC12 MUC16 MUC3A MUC5B MYEOV MYO15B MYO16 MYO1F MYO3A MYO7A MYO9B MYOCD MYPOP MYRF MYRFL MZT1 N4BP2L2 NAGS NANOS1 NBEAL2 NBPF1 NBPF11 NBPF8 NBPF9 NCAPD3 NCKAP5L NCOR2 NDEL1 NEBL NEK8 NFATC2IP NFATC4 NFIC NHLH1 NIBAN1 NLGN2 NLRP5 NOL4L NOP14 NOTCH3 NOTCH4 NOX5 NOXO1 NPC1 NPIPA1 NPIPB15 NPIPB3 NPIPB6 NPIPB9 NPY4R NRG2 NRXN2 NSD2 NT5DC2 NT5DC3 NUAK2 NUMA1 NUMBL NUP188 NUTM2A NUTM2B NUTM2F NWD1 NXF2 NXPH4 OPHN1 OR10Z1 OR11G2 OR11H12 OR11H2 OR1J2 OR2A1 OR2B11 OR2V2 OR2W3 OR4F21 OR4F3 OR4L1 OR51F1 OR51I2 OR52A1 OR52N1 OR5H1 OR6C76 OR9K2 ORAI1 OSBPL2 OTOA OTOF OTOL1 OTOP1 OTUD7A P2RX5 P3H1 P4HA2 PAK2 PAN2 PANK1 PANX2 PAOX PAPLN PAPPA2 PARG PATL1 PAWR PAX2 PCARE PCBP4 PCDH20 PCDH8 PCGF1 PCSK6 PDCD1 PDE4DIP PDIA6 PDLIM2 PDPR PDXDC1 PDZD2 PDZK1 PEBP4 PGM5 PHC2 PHF20L1 PHF21A PHLDB1 PIAS3 PIGA PIGO PIK3R2 PKD1 PKD1L2 PKDREJ PLA2G6 PLCH2 PLD4 PLEKHA2 PLEKHH3 PLEKHN1 PLEKHO1 PLOD3 PLPPR2 PLSCR3 PLXNA1 PLXNA4 PNCK PNLIPRP2 PNPLA5 PNPLA6 POLE POLR1G POLR2A POMZP3 PON2 POTEB2 POTED POTEE POTEJ POU3F1 POU3F2 POU4F1 PPIAL4A PPIAL4G PPIP5K1 PPL PPP1R8 PPP3CB PPRC1 PRAMEF10 PRAMEF14 PRAMEF18 PRB3 PRDM12 PRDM15 PRIMA1 PRKCD PRKCE PRKDC PROS1 PRR12 PRR19 PRR20A PRR23D1 PRRC2A PSG11 PSMD1 PTEN PTF1A PTGER1 PTK7 PTPN20 PTPN7 PTPRU PTPRZ1 PTTG1IP PWP2 PWWP2B PXN QRICH1 QRICH2 RAB1B RAI1 RANBP9 RAP1GAP RARA RASA4 RB1CC1 RBFOX3 RBM10 REPS2 RFXAP RGL2 RGPD1 RGPD2 RGPD4 RGS12 RGS14 RHBG RHEBL1 RHOXF2 RHOXF2B RIMBP3 RIN1 RIPOR3 RNF123 RNF208 RNH1 ROBO3 ROCK1 ROM1 RP1L1 RPAP1 RPGR RPL7L1 RSPH10B RTL1 RTL10 RTL5 RUMY3 RUNDC3A RXFP3 RYR1 RYR2 SACK1F SAFB2 SAMD7 SBNO2 SCAF1 SCRN3 SCRT2 SCT SCX SEM1 SEMA3G SEMG1 SETBP1 SETD1B SGCA SH2B1 SH2B2 SH2B3 SH2D3C SH3BP2 SH3TC1 SHANK3 SHC1 SHC2 SHD SHISA6 SHLD2 SHOC2 SHROOM4 SIGLEC1 SIGLEC12 SKIC3 SLAIN1 SLC15A4 SLC1A1 SLC23A2 SLC24A1 SLC25A39 SLC30A3 SLC35A4 SLC37A4 SLC39A5 SLC45A1 SLC6A13 SLC6A3 SLC6A8 SLC9B1 SLCO2A1 SLFN14 SLX4 SMARCAL1 SMARCC2 SMG1 SMN1 SMPD4 SMUG1 SNED1 SOBP SON SORBS3 SOWAHD SPAG11B SPAG7 SPATA31A6 SPATA31A7 SPATA31C1 SPATA31D4 SPATA31G1 SPDYE2 SPDYE2B SPDYE6 SPG11 SRCAP SSC5D SSTR3 STAB1 STAT2 STC2 STRC STX4 SULT1A4 SVIL SYN1 SYNE1 SYNGR4 SYT15 TACC2 TAMALIN TASOR TATDN1 TBC1D3 TBC1D3C TBC1D3F TBC1D3K TBC1D3L TBC1D9B TBL1X TBX1 TBX22 TBX6 TCAF1 TCEAL6 TCF7L2 TCP11X2 TEAD2 TEDC2 TEX264 TGFBR3L TGIF1 TIMELESS TMEM132B TMEM238 TMEM80 TMEM88 TMEM8B TMIGD2 TNFRSF13B TNIP1 TNRC18 TNRC6B TNS2 TNXB TOPAZ1 TP53 TPTE TRIM49D1 TRMT11 TRPM5 TRRAP TSC22D4 TSLIG3B TSPAN10 TSPAN16 TTBK1 TTBK2 TTC22 TTN TUBB4B TUBGCP6 TULP4 TXLNA U2AF2 UBA7 UBB UBE2O UBN1 UBTFL1 UNC79 USP17L10 USP17L11 USP17L13 USP17L17 USP17L2 USP17L24 USP35 USP51 VAMP2 VARS1 VPS54 VSIG10L VSIG2 VWA5B1 WASHC1 WASHC2C WDR26 WDR7 WIF1 WIPF3 WNK1 WNT8B WWTR1 XPNPEP1 XPO7 YARS1 YBX1 YBX2 ZAN ZBTB4 ZC3H4 ZFHX2 ZFHX3 ZFP41 ZFPM1 ZFX ZFYVE19 ZFYVE27 ZGRF1 ZIC2 ZMYM3 ZNF22 ZNF282 ZNF367 ZNF395 ZNF397 ZNF462 ZNF469 ZNF480 ZNF502 ZNF598 ZNF626 ZNF681 ZNF705G ZNF777 ZNF852 ZNF862 ZNF880 ZNRF3 ZSWIM9 ZXDC
Column: supp_gr.213611.116_Supplemental_Worksheet_S5.xlsx-FS_CHM1denovo_CHM1_1_1_GRCh38-GeneSymbol
Caption: Supplemental Material

Genes (815): A3GALT2 A4GALT ABCA4 ABCC6 ABCF3 ABCG1 ABO ACAN ACAP3 ACR ACTL8 ACTN2 ADAMTS2 ADAMTSL2 ADCY8 ADD3 ADGRB1 ADGRL1 ADIPOQ AEN AGAP1 AGAP3 AGAP4 AGAP5 AGAP6 AGAP9 AKAP12 ALG1L2 ANKLE1 ANKMY1 ANKRD20A1 ANKRD30B ANKRD36B AP2A2 APC2 AQP7 ARFGEF3 ARHGAP11A ARHGAP32 ARHGEF15 ARID4A ARL17B ASAH2B ASPNAT ATG3 ATG9A ATOH8 ATP5F1A ATRNL1 ATXN2 B4GALNT4 BAGE5 BATF BDP1 BIRC2 BLTP3A BRD2 BRD4 BRF1 BRI3 BRINP3 BRSK2 BSG BTNL3 C19orf44 C4A CA5A CABLES2 CACNG8 CALHM2 CAPN10 CASKIN1 CASP8 CASZ1 CBX1 CCDC127 CCDC142 CCDC144A CCDC148 CCDC40 CCDC7 CCDC74A CCDC85A CCDC88C CCNJ CCNK CCZ1 CD200R1 CD200R1L CD38 CD8B CDCP2 CDK11A CDKN1C CDKN2C CEBPB CEBPZ CEL CENPB CENPO CEP170 CEP295NL CEP350 CFAP47 CFTR CHD7 CHEK1 CHORDC1 CHPF2 CHRNA7 CHST15 CKMT1B CLDN16 CLEC18A CLEC18C CLEC2L CLIP4 CLMP CNGB1 CNOT1 CNOT3 CNTN4 CNTNAP3 COL18A1 COL27A1 COL6A5 COLQ CPXM1 CPXM2 CRACD CRTAP CSAG3 CSF3R CSMD3 CT45A7 CT47A1 CT47A6 CT47B1 CTAGE15 CUTA CXXC4 CYP21A2 CYP27B1 CYP2W1 CYP3A5 CYP4A11 CYP4B1 DACT3 DAND5 DCBLD1 DCHS2 DCLK1 DDX11 DDX24 DEFB126 DHRS4 DHRS4L2 DHX16 DIO2 DLEC1 DNAH1 DNAH10 DNAH2 DNAH7 DNM1 DOCK2 DOCK7 DPF1 DPY19L2 DSP DTL DTX2 DUS3L DYRK1B E2F3 ECHDC2 EEF1AKMT2 EIF2B5 EIF3B EIF5AL1 ENOSF1 ENPP1 EOMES ERAP1 ERICH2 ESPN ETS2 F2 FAAP20 FAHD2B FAM161B FAM171A2 FAM184A FAM185A FAM86B2 FANCE FARSB FASTKD2 FASTKD5 FAT2 FBRSL1 FBXL16 FBXO25 FCGR3A FHIP2A FIGNL2 FLACC1 FLRT1 FNBP4 FOLH1 FOLR3 FOXC1 FOXD2 FOXD4 FOXD4L1 FOXD4L3 FOXD4L4 FOXD4L5 FOXD4L6 FOXG1 FOXK1 FOXP2 FOXQ1 FOXRED1 FREM2 FRG1 FSIP2 FZD8 G2E3 GAGE12G GAGE2A GDPD4 GGT1 GLB1 GLCCI1 GOLGA6A GOLGA6B GOLGA6C GOLGA6D GOLGA6L1 GOLGA6L10 GOLGA6L2 GOLGA6L22 GOLGA6L4 GOLGA6L6 GOLGA6L9 GOLGA8H GOLGA8J GOLGA8K GOLGA8M GOLGA8N GOLGA8O GPAT2 GPATCH4 GPR153 GPR156 GPR6 GPRC5A GPRIN2 GPSM1 GPX5 GRIN3B GRK1 GSDMC GSE1 GSR GTF2H2 GXYLT2 GYPB H2AZ1 HCFC2 HDAC6 HEATR5B HECA HIC1 HMG20B HOOK1 HOXB4 HOXD11 HRH3 HRNR HTR3E HTR6 HYCC2 IARS2 IFNL4 IGFLR1 IL20RA INHA INSM1 INSRR INTS4 IQCC IQCN IQSEC3 ISOC1 ITGB2 ITIH4 ITPKB JAG2 JAK1 JAK3 KCNC3 KCNJ12 KCNJ9 KDM6B KHDRBS3 KHNYN KIAA1614 KIAA1671 KIF15 KIF1C KIF20B KIF21B KIF27 KIF7 KIFC2 KIR2DS4 KIR3DL1 KIZ KLC1 KLF16 KLHL2 KMT2A KMT2B KMT2D KMT2E KNL1 KPNB1 KRT24 KRT7 KRTAP1-5 KRTAP19-6 LAD1 LAS1L LCP2 LFNG LHX9 LILRB5 LIMK1 LIMS1 LIPG LMAN1L LMF2 LMTK1 LMTK3 LOC389831 LOXHD1 LRP1 LRP10 LRPPRC LRRC37A LTA MACO1 MAD2L1BP MAF MAGEA3 MAGEA6 MAGI2 MAOA MAP2 MAP3K9 MATK MBD2 MBD6 MCAT MDP1 MED16 MEGF6 METTL21C METTL2B MEX3A MEX3C MIA2 MICA MICAL1 MIXL1 MLLT1 MNT MNX1 MOAP1 MRGPRX3 MROH8 MS4A1 MS4A14 MSANTD2 MSH4 MSH6 MSLN MST1R MTCH1 MUC12 MUC22 MUC3A MUC4 MUC5B MUCL3 MYO18A MYO5A MYO7A MYPOP NAT10 NAV1 NBEAL1 NBPF11 NBPF15 NCKAP5 NCOA1 NDUFB11 NEBL NEDD8-MDP1 NEK9 NFATC4 NFKB1 NID2 NOMO1 NOTCH2 NOTCH4 NOXO1 NPIPA3 NPIPA5 NPIPA7 NPIPB15 NPIPB3 NPIPB6 NPIPB9 NRM NT5DC1 NUTM1 NUTM2A NUTM2B NXF2 OAF OBP2A OLFML2A OLIG1 OPLAH OPN1MW OPRD1 OR10A6 OR11G2 OR11H12 OR11H2 OR1B1 OR1E2 OR1J2 OR2B11 OR2T12 OR2T34 OR2T4 OR2V2 OR4A47 OR4E1 OR4F3 OR4L1 OR51F1 OR51I2 OR52A1 OR52B4 OR6C76 OR9K2 ORAI1 OSBPL10 OTOG OTOP1 OTP OTUD7A OXT P2RX5 PABPN1 PANK1 PANX2 PARG PBOV1 PBX2 PCARE PCDH15 PCDH7 PCSK6 PDE12 PDLIM2 PDLIM3 PDZK1 PEBP4 PERM1 PEX5L PEX7 PFN4 PGA5 PGM5 PGPEP1L PHACTR2 PHC2 PHF1 PHLDA1 PHRF1 PITRM1 PKD1L1 PKD1L2 PKD2L2 PKDREJ PKLR PKNOX2 PLCE1 PLEKHG3 PLEKHG4 PLEKHH2 PLEKHM1 PLEKHS1 PLOD3 PLTP PLXNA2 PLXNB2 PLXND1 PM20D1 PMS2 PNLDC1 POLD3 POLR2A POLRMT POMZP3 POTEE POU4F1 PP2D1 PPIAL4F PPIAL4G PPP1R18 PPP1R21 PPP1R37 PPP2R3B PPT2 PRAMEF10 PRAMEF14 PRAMEF15 PRAMEF25 PRAMEF26 PRDM12 PRDM14 PRDM15 PRDM9 PRH2 PRIMA1 PRKAG3 PRKD3 PRNP PRR12 PRR20A PRRC2B PRRG3 PRSS48 PSG11 PSG4 PSG6 PSG9 PSMD2 PSME4 PTEN PTGER1 QRSL1 RABL6 RAD51AP2 RANBP2 RANBP9 RAPH1 RARG RASA4 RASA4B RASAL3 RBBP8 RBMXL2 RCL1 RETNLB RETSAT REV3L RFX2 RGL2 RGPD2 RHBG RHCE RHD RHOXF2 RIMBP3 RIOK2 RIPOR1 RNF169 RNMT ROS1 RPE65 RPGR RPP38 RPS6KB2 RSL1D1 RSPH9 RUFY3 RUMY3 RXFP3 RYR3 SACK1H SAMD15 SBK1 SBNO2 SCAF1 SCN10A SCRN3 SCRT2 SCT SEC16B SEC22B SEC63 SEMA3F SEMG1 SERPINA2 SESN1 SETBP1 SF1 SGSH SH3BP1 SHANK3 SHC1 SHC2 SHE SHKBP1 SHLD2 SHTN1 SIGLEC12 SIPA1L1 SKIC2 SLAIN1 SLAMF6 SLC15A4 SLC16A10 SLC17A2 SLC1A4 SLC25A10 SLC26A5 SLC27A1 SLC34A1 SLC37A2 SLC37A4 SLC39A1 SLC39A10 SLC5A6 SLC66A2 SLC6A8 SLCO1C1 SLFNL1 SMAD7 SMPD4 SNX17 SNX24 SNX6 SOBP SON SORD SOX12 SPATA31A1 SPATA31A6 SPATA31A7 SPATA31C1 SPATA31D4 SPDYE1 SPDYE2 SPDYE5 SPDYE6 SPEG SPOCD1 SPTBN4 SPTBN5 SRRM5 SSX3 ST14 ST7L STAB1 STK31 STRC SUSD5 SUZ12 SYMPK SYNJ1 SYNPO2L SYT15 SYT3 TAF3 TAMALIN TAP1 TAS2R42 TBC1D19 TBC1D3 TBC1D3B TBC1D3C TBC1D3E TBC1D3F TBC1D3L TBX1 TCAF1 TCAF2 TCEAL6 TCF3 TCF7L1 TCHH TCP11 TEX28 TGIF1 TIGD6 TIMM23 TJP3 TKTL1 TLK2 TMEM132A TMEM185A TMEM238 TMEM42 TMEM80 TMLHE TNN TNS2 TPP1 TPSB2 TREM1 TRIM16 TRIM26 TRIM43 TRIM48 TRIM49B TRIM49C TRIM49D1 TRIM77 TRIP10 TRMT11 TRNP1 TRPM4 TRPV1 TRRAP TSC1 TSG101 TSLIG3A TSLIG3B TSPAN10 TSPAN16 TTBK1 TUB TUBB8 TVP23B TYRO3 UBE2L3 UBTFL1 UGT2B11 UHRF1 ULBP1 UNC13C UPK3B UPK3BL1 URB1 USP1 USP17L13 USP17L8 USP34 USP37 USP51 UTRN VAC14 VCX2 VCX3A WASHC1 WASHC2C WDFY1 WDHD1 WDR11 WDR36 WDR76 WDR87 WDR90 WEE1 WIPF3 WNK1 WNK2 WNT7B WWTR1 XKR4 XXYLT1 YBX2 ZAN ZBTB12 ZBTB42 ZCCHC10 ZDBF2 ZFPM1 ZFYVE19 ZHX2 ZIC2 ZNF101 ZNF233 ZNF282 ZNF324B ZNF334 ZNF469 ZNF479 ZNF480 ZNF492 ZNF516 ZNF598 ZNF626 ZNF681 ZNF705A ZNF705B ZNF705D ZNF705G ZNF831 ZNF84 ZNF852 ZNF880 ZNRF3 ZP3 ZPR1 ZXDC
Column: supp_gr.213611.116_Supplemental_Worksheet_S6.xlsx-FS_CHM13denovo_CHM1_1_1_GRCh38-GeneSymbol
Caption: Supplemental Material

Genes (9): CBS CRYAA IKBKG KCNE1 MRPL23 NCF1 OPN1LW OPN1MW PRODH
Column: supp_gr.213611.116_Supplemental_Worksheet_S4.xlsx-GRCh37ClinVarLostCov20-Gene
Caption: Supplemental Material

Paper: PMC5411779
